Paper: PMC4314810
Source: Rummagene, which extracts columns of genes from supplementary tables. Genes are given as human symbols even where the study used another organism, and not in the table's order.

Column: 12964_2015_84_MOESM2_ESM.xlsx-S3-Table_S3_computationally_predicted_miRNA_targets_of_the_databases_MicroCosm_Targets_release_v5_Cosm_miRDB_v4_0_miRBD_and_microRNA_org_microrna
Genes (261): ABCC1 ACE2 ACTA2 ACTG2 ADAM10 ADAM12 ADAM17 ADCY1 ADCY2 ADCY3 ADCY5 ADCY6 ADCY7 ADCY8 ADCY9 AGT AKT1 AKT1S1 AKT2 ALOX12 ALOX15 ALOX5 ALOX5AP ANPEP APBB1IP AQP2 AQP3 AQP4 ATF1 ATF2 ATP6AP2 BAD BCL10 BTRC CALD1 CALM1 CAMK4 CARD11 CARM1 CASP9 CDC37 CDC42 CDK1 CDKN1B CHD9 CHUK CPA3 CREB1 CREBBP CRY1 CRY2 CSK CSNK1D CSNK1E CUL1 CUL5 CYP1A1 CYP1A2 CYP1B1 CYP2C8 CYP2C9 CYP2J2 CYP2U1 CYP4A11 DPEP2 EGF EGFR ENPEP EPHX2 EPS15 EPS15L1 ERBB2 ERBB3 ERBB4 ERBIN ESR1 ESRRA F10 F7 F9 FABP4 FDFT1 FOXO1 FOXO3 FRS2 FURIN FYN GAB1 GFAP GGCX GH2 GHR GNAI1 GNAI2 GNAO1 GRK2 HMGCS1 HPGD HSP90AA1 IKBKB IKBKG INPP4A INPP4B INPP5A INPP5B INPP5J IP6K1 IP6K2 IP6K3 IPMK IPPK IRS1 IRS2 ITCH ITGA1 ITGB3 ITGB5 ITPK1 ITPR2 ITPR3 JAK2 KRAS LMOD1 LRIG1 LTA4H MALT1 MAP2K1 MAP3K7 MAP3K8 MAPK1 MAPK13 MAPK14 MAPK7 MAPKAPK2 MAPKAPK3 MDM2 MED1 MGLL MINPP1 MLXIPL MME MYH11 MYL12B MYL6 MYL6B MYL9 MYLK MYO5B NCOA2 NCOA6 NCOR1 NEDD4 NFYA NFYB NFYC NOS3 NRAS NRF1 NUDT4 OCRL PDE4A PDE4B PDE4D PDPK1 PER1 PER2 PHLPP1 PHLPP2 PIK3CA PIK3R1 PIK3R2 PLA2G4A PLCG1 PPARA PPARGC1B PPIP5K1 PPIP5K2 PRKACB PRKACG PRKCA PRKCB PRKCD PRKCE PRKCG PRKCZ PRLR PROC PROS1 PROZ PTEN PTGES PTGES3 PTGIS PTGR1 PTGS1 PTGS2 PTK2 PTPN1 PTPN11 PXN RAB11A RAB11FIP2 RAF1 RALGDS RAP1A RAP1B RAP1GAP RASGRP1 RICTOR RNF41 RPS27A RPS6KA1 RPS6KA2 RPS6KA3 RPS6KA5 RPS6KB2 RXRA S100B SH3GL2 SH3KBP1 SHC1 SIPA1 SKP1 SMARCD3 SORBS1 SORBS3 SOS1 SP1 SPRY1 SPRY2 SRC SREBF2 STAM STAM2 STAT3 STAT5A STAT5B STIM1 SYK SYNJ1 SYT5 TAB2 TBL1X TBL1XR1 TBXAS1 TGS1 TLN1 TPM1 TPM2 TPM3 TRIB3 TRPC1 UBA52 UBB UBC USP8 VAMP2 VCL WWP1 YES1 YWHAB

Column: 12964_2015_84_MOESM2_ESM.xlsx-S3-Unnamed_18
Genes (179): ACTA2 ACTG2 ADAM12 ADAM17 ADCY4 ADCY5 ADCY6 ADCY7 ADCY8 ADCY9 AGT AKR1C3 AKT1 AKT1S1 AKT2 ALOX12 ALOX5 ALOX5AP ANPEP APBB1IP AQP3 AQP4 ATF1 ATF2 ATP6AP2 BAD BCAR1 CAMK4 CARD11 CARM1 CASP9 CDC37 CDKN1B CHD9 CHUK CMA1 CPA3 CRY1 CSK CSNK1D CYP1A2 CYP2C19 CYP2C8 CYP2C9 CYP4A11 CYP4F2 DPEP1 DPEP2 EGF EGFR ENPEP EPHX2 EPN1 EPS15 EPS15L1 ERBB4 ESRRA F10 F2 F7 FDFT1 FOXO3 FRS2 FYN GAB1 GAS6 GFAP GHR GNAI2 GNAO1 GSK3A IKBKB IKBKG INPP1 INPP4B INPP5A INPP5B INPP5J INS IP6K2 IP6K3 IPPK IRS1 ITPK1 ITPR2 ITPR3 JAK2 LIPE LMOD1 LTA4H LTC4S MAP2K2 MAP3K7 MAP3K8 MAPK11 MAPK12 MAPK13 MAPK7 MAPKAPK3 MDM2 MINPP1 MLST8 MME MTOR MYH11 MYL12B MYL6 MYL6B MYL9 MYLK NCOA2 NCOA6 NCOR1 NFYC NOS3 NR4A1 NRF1 OCRL ORAI1 PDE4A PDE4B PDE4D PER1 PFKFB1 PHLPP2 PIK3CA PIK3CB PIK3R1 PIK3R2 PLA2G4A PLCG1 PPARGC1B PPIP5K2 PRKACG PRKCB PRKCE PRKCZ PRLR PROC PROZ PRXL2B PTGDS PTPN6 RAF1 RALGDS RAP1A RAP1B RAP1GAP RBX1 REN RPS6KA2 RPS6KA5 RPS6KB2 S100B SH3KBP1 SKP1 SMARCD3 SORBS1 SORBS3 SPRY2 STAM STIM1 STUB1 SYNJ1 SYT5 TBL1X TBL1XR1 TBXAS1 THEM4 TLN1 TPM1 TPM2 TPM3 TRIB3 TRPC1 UBC USP8 VKORC1 WWP1

Column: 12964_2015_84_MOESM2_ESM.xlsx-S3-Unnamed_31
Genes (141): ABCC1 ACE2 ADAM10 ADAM12 ADAM17 ADCY1 ADCY2 ADCY3 AGT AKT1 ALOX15 ATF1 BCL10 CALD1 CALM1 CBL CDC42 CDKN1B CHD9 CPA3 CREB1 CRY2 CSK CSNK1D CUL5 CYP1A2 CYP1B1 CYP2U1 CYP4F3 EGF EGFR ENPEP EPS15 EPS15L1 ERBB3 ERBB4 ERBIN ESR1 F7 FDFT1 FOXO1 FOXO3 FRS2 FYN GAB1 GGCX GHR GNAI1 GRK2 HPGD INPP4A INPP5A INPP5B IPMK IRS1 IRS2 ITCH ITGA1 ITGB3 KRAS LMOD1 LRIG1 MALT1 MAP2K1 MAP3K7 MAP3K8 MAPK1 MAPK3 MDM2 MGLL MINPP1 MME MYH11 MYO5B NCOA2 NCOR1 NFYA NFYB NRAS NUDT4 OCRL PAG1 PDE4D PDPK1 PHLPP2 PIK3CA PIK3R1 PPARA PPARGC1B PPIP5K2 PRKACA PRKACB PRKACG PRKCA PRKCB PRKCD PRKCE PRKCG PRLR PROS1 PRXL2B PTEN PTGES PTGIS PTGS2 PTK2 RAB11A RAB11FIP2 RAP1A RAP1B RAP1GAP2 RICTOR RNF41 RPS6KA2 RPS6KA3 RPS6KA5 S100B SH3GL2 SH3KBP1 SKP1 SORBS1 SOS1 SP1 SRC STAM STAM2 STAT3 STAT5A STIM1 SYK SYNJ1 SYT5 TBL1X TBL1XR1 TBXAS1 TLN1 TPM1 TPM3 TRPC1 UBA52 VAMP2
